Gene lists read by software from the paper's tables and supplementary files (Rummagene). Names were converted to human gene symbols, whatever the organism studied; row order is not kept.

Genes (5): SAT1, GLS2, RND1, SLC7A11, GAPDH
Column: 13578_2022_791_MOESM7_ESM.xlsx-Sheet1-gene
Caption: and GAPDH was used for normalization. Specific primer pairs were provided in Additional file **7**  Additional file 7: Sequences of genes, plasmids and primers

Paper: PMC9066768
